Paper: PMC6900122
Source: Rummagene, which extracts columns of genes from supplementary tables. Genes are given as human symbols even where the study used another organism, and not in the table's order.

Column: HEC-28-1370.nxml--Decile
Caption: The average values of the seasonality indices increase with household income deciles (Table **2**)  Average seasonality index by socio‐economic decilesD1 (poorest)D2D3D4D5D6D7D8D9D10 (richest)National
Genes (6): ACKR2 CENPX DIO2 DIO3 MAB21L3 UBA7
